Paper: PMC8087678 (part 3 of 4)
Source: Rummagene, which extracts columns of genes from supplementary tables. Genes are given as human symbols even where the study used another organism, and not in the table's order.

Column: 41467_2021_22720_MOESM4_ESM.xlsx-Sheet1-Unnamed_1
Caption: In addition to this hypermethylated group, more than 35% of PRC**2**  Supplementary Data 2
Genes (1382): A4GALT, AADAT, ABCA1, ABCA3, ABCC3, ABCC4, ABCC8, ABCG1, ABHD17C, ABLIM1, ABLIM2, ABLIM3, ABR, ABTB2, ABTB3, ACAN, ACE, ACHE, ACOT4, ACRBP, ACSL6, ACSS1, ADA, ADAM12, ADAM15, ADAM19, ADAM23, ADAM8, ADAMTS14, ADAMTS15, ADAMTS2, ADAMTS9, ADAMTSL2, ADAMTSL4, ADAP1, ADAP2, ADCK5, ADCY1, ADCY3, ADCY5, ADCY7, ADGRA2, ADGRB2, ADGRG6, ADORA1, ADORA2B, ADRA1B, ADRA2A, ADRA2C, AFAP1L1, AGAP2, AGAP3, AGTR1, AHNAK2, AIFM2, AIFM3, AK4, AK5, AKR7A3, ALDH1A3, ALDH3A1, ALKAL1, ALKAL2, ALOX12, ALOX5, ALS2CL, AMIGO2, AMN, AMPD3, ANGPTL4, ANKRD29, ANO1, ANO4, ANPEP, ANXA2R, APBB1, APBB1IP, APCDD1, APLN, APLP1, AQP5, ARFGEF3, ARHGAP22, ARHGAP27, ARHGAP36, ARHGEF17, ARHGEF25, ARHGEF37, ARHGEF4, ARHGEF6, ARID5A, ARL10, ARL9, ARSI, ARTN, ARVCF, ASCL2, ASIC1, ASPNAT, ATP10A, ATP2A3, ATP2B2, ATP2C2, ATP6V1C2, ATP7B, AUTS2, AVPR1B, AZIN2, B3GALNT1, B3GNT4, B3GNT5, B3GNT9, B4GALNT1, B4GALNT3, BACE2, BAHCC1, BAIAP3, BARX1, BARX2, BATF3, BCL11A, BCL2, BCL2L10, BCL7A, BEAN1, BEND4, BHLHE41, BICC1, BIK, BLVRA, BMAL1, BMERB1, BMP1, BMP2, BMP4, BMP6, BMP7, BMP8A, BMP8B, BMPR1B, BNC1, BTC, BTNL9, C14orf132, C1QL1, C1QL4, C1QTNF12, C1orf53, C2CD4B, C2CD4C, C2orf72, C3orf70, C3orf80, CA12, CA8, CACNA1D, CACNA2D2, CACNA2D3, CACNB3, CACNG4, CADPS, CAMK1D, CAMK2B, CAMK2N2, CARMIL2, CASZ1, CAVIN3, CBLN1, CBLN3, CBR3, CBX8, CCDC170, CCDC57, CCN3, CCNA1, CCNE2, CCNI2, CCNO, CCSAP, CD109, CD34, CD38, CD44, CD70, CD8A, CDCP1, CDH11, CDH13, CDH2, CDH4, CDH6, CDHR1, CDK6, CDKN2A, CDKN2B, CDKN2C, CDYL2, CEBPA, CELSR1, CEMIP, CENPA, CERCAM, CES4A, CFAP184, CGAS, CGREF1, CHAD, CHCHD6, CHL1, CHODL, CHRD, CHRM3, CHST1, CHST13, CHST15, CHST3, CHST8, CHSY3, CIITA, CIMAP1B, CITED1, CLCF1, CLDN1, CLDN10, CLDN23, CLIC6, CLIP4, CLMB, CLSTN1, CLTCL1, CMPK2, CMTM7, CMTM8, CNKSR3, CNNM1, CNTNAP2, COCH, COL12A1, COL13A1, COL15A1, COL23A1, COL27A1, COL4A2, COL5A1, COL8A2, COL9A2, COL9A3, COMP, CORO6, COXFA4L2, COXFA4L3, CPLX1, CPM, CPNE5, CPNE7, CPVL, CPXM1, CR2, CRABP2, CRACDL, CRACR2B, CRAMP1, CREB5, CRIP1, CRLF1, CRMP1, CRYBG1, CSGALNACT1, CSPG5, CST6, CTNND2, CTSV, CTXND1, CUEDC1, CXCL1, CXCL14, CXCL6, CYGB, CYP1B1, CYP24A1, CYP26B1, CYP27B1, CYP4X1, CYS1, DACH1, DACT2, DAGLA, DBNDD2, DCBLD1, DCLK1, DCLK2, DDIT4L, DEGS2, DENND2D, DENND3, DEPDC7, DGAT2, DGKA, DGKH, DGKZ, DIO3, DIRAS2, DIRAS3, DKK1, DKK3, DLGAP4, DLK2, DLL4, DLX1, DLX3, DLX5, DLX6, DMRT2, DNAH11, DNAJC22, DNAJC6, DNASE1L2, DOCK10, DOCK2, DOCK8, DOK1, DPP4, DPYSL3, DPYSL4, DSC3, DSCAML1, DTNB, DTNBP1, DUOX1, DUOXA1, DUOXA2, DUSP10, DUSP18, DUSP2, DUSP4, DUSP5, DUSP7, DUSP9, DYNC1I1, DYSF, E2F2, EBF2, ECE2, ECEL1, EDARADD, EDNRA, EEF1A2, EEPD1, EFCC1, EFNA2, EFNA3, EFNA5, EGFL6, EGFLAM, EHBP1L1, EIF5A2, ELF4, ELFN2, ELOVL2, ELOVL7, EMID1, EMILIN2, EN1, ENC1, ENDOD1, ENTPD2, ENTPD3, ENTREP2, EOGT, EOMES, EPB41L4A, EPHA10, EPHB2, EPHB3, EPHB6, EPHX4, EPOP, EPSTI1, ERFE, ERG, ERICH5, ERMP1, ERO1B, ERVMER34-1, ESPN, ETNK2, ETV7, EVA1A, EVA1C, EVC, EVC2, EVL, EVX1, EXOC3L4, EYA2, F12, F2R, F2RL1, F3, FA2H, FAIM, FAM110A, FAM167A, FAM174B, FAM20A, FAM222A, FAM43A, FAM53B, FAM78A, FAM78B, FAM81A, FAM89A, FAR2, FAS, FAT1, FBLN7, FBN2, FBXL16, FBXL8, FBXO32, FERMT1, FEV, FEZ1, FGF12, FGF18, FGFR3, FGFRL1, FGR, FHDC1, FHOD3, FIBCD1, FJX1, FKBP9, FLI1, FLNC, FLRT2, FLT3, FMNL1, FNDC1, FNDC10, FNDC4, FOSL1, FOSL2, FOXA1, FOXC1, FOXC2, FOXD1, FOXE1, FOXF1, FOXF2, FOXJ1, FOXK1, FOXL1, FOXO6, FOXQ1, FRMD4A, FRMD5, FRZB, FSTL3, FSTL4, FUT4, FZD1, FZD10, G0S2, GAB3, GABBR2, GABRB2, GABRD, GABRE, GAD1, GAL, GALNT10, GALNT14, GALNT18, GAS2L3, GASK1A, GATA2, GATA3, GBGT1, GCH1, GCLC, GCNT4, GDA, GDF6, GDPD5, GFOD1, GFPT2, GFRA3, GGTA1, GIPC3, GJB2, GJB3, GJB6, GLIPR2, GLIS1, GLIS3, GLRB, GLRX2, GLT1D1, GLTPD2, GLYATL1, GMPR, GOLGA8A, GOLGA8B, GPD1L, GPR153, GPR157, GPR160, GPR161, GPR27, GPR37, GPR39, GPR4, GPRC5A, GPSM2, GRAMD1B, GRAMD2A, GREB1, GREB1L, GREM1, GRHL1, GRID1, GRIK3, GRK5, GRM8, GRP, GSAP, GSC, GSDME, GUCY1B1, GYPC, HAGHL, HAP1, HCK, HECW2, HERC5, HES2, HES4, HEY1, HEY2, HEYL, HHEX, HID1, HLA-G, HLX, HNF1B, HNF4G, HOMER2, HOPX, HOXA1, HOXA10, HOXA11, HOXA3, HOXA4, HOXA6, HOXA9, HOXB3, HOXB5, HOXB8, HOXB9, HOXC10, HOXC11, HOXC13, HOXC4, HOXC8, HOXC9, HOXD10, HOXD8, HOXD9, HPCAL4, HPSE, HR, HRH1, HRH2, HRK, HS3ST1, HS3ST2, HS3ST3A1, HS6ST2, HSF4, HSPA12A, HSPA4L, HTR7, HTRA3, ICAM5, IER5, IER5L, IFFO2, IFITM10, IGDCC4, IGF2, IGSF21, IHH, IKZF1, IKZF3, IL10RA, IL11, IL15, IL15RA, IL17RB, IL18R1, IL1RAP, IL20RA, IL36R, IL7, IMPDH1, INA, INHBB, INKA1, INSM1, IQANK1, IQSEC2, IRAK2, IRF5, IRF8, IRX4, IRX5, IRX6, ITGA11, ITGA2, ITGA3, ITGA4, ITGA5, ITGB1BP1, ITGB2, ITGB4, ITIH5, ITPKA, ITPR3, JAG2, JCAD, JHY, KANK4, KAZALD1, KCNAB1, KCNC2, KCNF1, KCNG1, KCNH3, KCNIP3, KCNJ2, KCNJ3, KCNJ4, KCNK15, KCNK3, KCNK5, KCNK6, KCNMA1, KCNQ1, KCNQ3, KCNQ4, KCNS3, KCNV1, KCP, KCTD1, KDELR3, KIAA0513, KIAA1549L, KIF12, KIF26B, KL, KLF5, KLHDC8A, KLHL14, KLHL17, KLHL29, KLHL35, KLK10, KLRG2, KRT7, LAD1, LAMA1, LAMA3, LAMA4, LAMP3, LAMP5, LAYN, LBH, LBX2, LEF1, LFNG, LGI2, LGR5, LIMCH1, LIMD2, LIN9, LIPG, LMO7, LONRF2, LOX, LOXL1, LOXL3, LPAR3, LPL, LRATD1, LRIG3, LRP4, LRRC10B, LRRC20, LRRC26, LRRC27, LRRC8C, LRRK2, LRRN2, LRRTM1, LTBP2, LTF, LURAP1L, LUZP2, LY75, LYL1, LYPD1, LYPD6, LYPD6B, LZTS1, MACROD2, MACROH2A1, MACROH2A2, MAL, MALL, MAMLD1, MANEAL, MAP2, MAP3K21, MAP7D1, MAP7D2, MAPK11, MAPK12, MAPK13, MAPK8IP2, MARCHF1, MARCHF3, MARCHF9, MATCAP2, MATK, MATN3, MCOLN2, MCTP2, MDFI, ME1, ME3, MECOM, MEIS2, MEIS3, MELTF, MESP1, MESP2, METRN, MFSD6, MGARP, MGAT3, MICAL2, MICAL3, MISP3, MITF, MLF1, MLLT3, MLLT6, MLXIPL, MMEL1, MMP11, MMP28, MN1, MNX1, MOCOS, MORC4, MOXD1, MPP3, MRAP2, MRAS, MSC, MSX1, MSX2, MT1F, MT3, MTCL1, MX1, MYB, MYO10, MYO15B, MYO3A, MYO5B, MYRF, NAGS, NALCN, NALF2, NANOS3, NANP, NAV1, NAV2, NBL1, NCALD, NCAPD3, NCCRP1, NCMAP, NCR3LG1, NEBL, NEFL, NEK3, NES, NEURL1, NEURL1B, NFATC2, NGEF, NGF, NGFR, NHS, NHSL2, NIBAN1, NICOL1, NID1, NID2, NIPAL1, NIPAL4, NKAIN2, NKAIN4, NKD1, NKD2, NKX3-1, NLRC5, NMU, NMUR1, NOC3L, NOD1, NOL4L, NOTUM, NPAS2, NPAS3, NPDC1, NPL, NPM2, NPNT, NPTX2, NPTXR, NPW, NR1D1, NR5A2, NRARP, NRCAM, NRG1, NRG3, NRIP3, NRP2, NRXN2, NSG1, NT5E, NTN1, NTRK2, NUDT18, NUP210, NXNL2, NXPH4, OAS3, OBSCN, OGDHL, OLFM1, OLFML2A, OLFML2B, ONECUT2, OSBP2, OSBPL10, OSBPL3, OSBPL5, OSR2, OTX1, OVOL1, OVOL2, OXGR1, OXTR, P2RY2, P2RY6, P3H2, P4HA2, P4HA3, PADI2, PAG1, PAM, PANX2, PAPLN, PAQR5, PAQR8, PARM1, PARP12, PAX8, PAX9, PCDH10, PCDH19, PCDH7, PCDHGC3, PCED1A, PCED1B, PCGF1, PCGF2, PCP4L1, PCSK1N, PCSK2, PCSK6, PCSK9, PDE3A, PDE4A, PDGFA, PDGFB, PDLIM2, PDX1, PGF, PGGHG, PHF19, PHLDA2, PHLDA3, PHLDB1, PHYHIPL, PIEZO2, PIGZ, PIK3AP1, PIK3CD, PIK3IP1, PIK3R5, PITPNM3, PITX1, PITX2, PIWIL4, PKDCC, PKIB, PKP1, PLA2G2C, PLA2G7, PLA2R1, PLAAT1, PLAGL1, PLAU, PLD1, PLD4, PLEK2, PLEKHG1, PLEKHG4, PLEKHG5, PLEKHN1, PLEKHO1, PLLP, PLPP4, PLPPR1, PLXDC1, PLXNA4, PLXNC1, PM20D2, PNMA2, PNMT, POGLUT2, POMC, POPDC3, POU2AF3, POU2F2, POU2F3, POU3F1, PPFIA3, PPFIA4, PPM1E, PPM1F, PPP1R14C, PPP1R1B, PPP1R3G, PPP2R2C, PRDM1, PRELID2, PRICKLE1, PRIMA1, PRKD1, PROB1, PROM1, PROSER2, PROX1, PRR15, PRR16, PRR5, PRR5L, PRRX1, PRSS12, PRSS23, PSD4, PSMB9, PSMG4, PSTPIP2, PTCHD4, PTGER2, PTGFR, PTHLH, PTPRE, PTPRJ, PTPRT, PTPRU, PYY, QPCT, QRFPR, RAB11FIP5, RAB26, RAB31, RAB33A, RAB37, RAB3A, RAB40B, RAB6B, RAD9A, RAET1G, RAI1, RAI2, RAMP1, RAP1GAP, RAP2B, RAPGEF5, RARRES1, RASD2, RASEF, RASGEF1A, RASGRF1, RASGRP1, RASGRP2, RASL12, RASSF10, RASSF5, RBM24, RBP1, RBP4, RBP7, RCSD1, REEP1, REEP4, REEP6, RELN, RELT, RERG, RET, RFLNA, RFX2, RGMA, RGS10, RGS11, RGS19, RGS20, RHBG, RHCG, RHOBTB1, RIBC2, RIMKLA, RIMS4, RIN3, RIPK3, RIPK4, RIPPLY3, RNF157, RNF207, RNF212, RNF227, RNF39, ROR2, RPP25, RSPO4, RSRC1, RTN1, RTN4RL1, RTN4RL2, RUNX1, RUNX2, RUNX3, S1PR5, SACK1B, SAMD11, SAMD4A, SAMD5, SAPCD2, SARM1, SATB2, SBSPON, SCARA3, SCARB1, SCARF2, SCD5, SCGB3A1, SCIN, SCML1, SCML2, SCN1B, SCN4B, SCNN1B, SCNN1G, SCRN1, SCTR, SCUBE3, SDK2, SDR16C5, SEC31B, SECTM1, SELENOM, SEMA3B, SEMA3F, SEMA4F, SEMA5B, SEMA6C, SEMA7A, SEPTIN3, SEPTIN5, SEPTIN8, SERPINE2, SFRP4, SFTA2, SFXN3, SGPP2, SH2D5, SH3RF3, SHC3, SHF, SHH, SHISA2, SHISA3, SHOX2, SHROOM1, SHTN1, SIDT1, SIM2, SIX1, SIX2, SKAP1, SLC12A2, SLC12A8, SLC15A1, SLC16A11, SLC16A14, SLC16A3, SLC16A6, SLC1A1, SLC1A2, SLC1A4, SLC22A3, SLC22A31, SLC22A4, SLC22A5, SLC24A3, SLC27A2, SLC27A6, SLC30A2, SLC34A2, SLC35D3, SLC35F2, SLC35F3, SLC35G1, SLC35G2, SLC37A1, SLC37A2, SLC38A3, SLC39A8, SLC43A3, SLC47A1, SLC4A11, SLC5A8, SLC60A1, SLC6A1, SLC6A11, SLC6A20, SLC6A3, SLC7A4, SLC9B2, SLCO2A1, SLCO3A1, SLCO4A1, SLFN11, SLFN13, SLIT1, SLIT2, SMAD3, SMAD6, SMAD9, SMAGP, SMARCD3, SMC1B, SMIM32, SMKR1, SMOC1, SMOX, SMPD3, SMYD2, SNORC, SNTB1, SNX22, SORCS2, SOWAHA, SOWAHB, SOX14, SOX21, SOX8, SOX9, SP5, SP6, SPA17, SPAG1, SPATA18, SPEF2, SPEG, SPHK1, SPINK2, SPIRE1, SPOCK1, SPOCK2, SPON2, SPTBN2, SPTSSB, SRCIN1, SRGAP1, SRSF12, SSH2, SSPN, SSTR1, SSTR2, ST14, ST6GAL2, ST6GALNAC5, ST8SIA4, STAC, STEAP3, STK17A, STK32C, STMN2, STMND1, STON2, STX1A, STXBP1, STXBP6, SUSD1, SUSD4, SYK, SYNDIG1, SYNGR3, SYNJ2, SYNM, SYT12, SYT17, SYT7, SYT9, SYTL2, TACC1, TACC2, TACSTD2, TAMM41, TAP1, TBC1D30, TBX1, TBX15, TBX2, TBX3, TBXAS1, TEAD4, TEDC1, TENM4, TESC, TEX30, TFAP2A, TFAP2C, TFAP2E, TFCP2L1, TFPI2, TGFA, TGFB1, TGFB2, TGFBI, THBS4, THPO, THSD1, TLL1, TLR2, TLR5, TM6SF1, TMC5, TMCC2, TMEM106C, TMEM108, TMEM117, TMEM121, TMEM130, TMEM151A, TMEM163, TMEM171, TMEM178A, TMEM178B, TMEM200B, TMEM215, TMEM229B, TMEM233, TMEM44, TMEM51, TMEM54, TMEM61, TMEM62, TMEM74B, TMEM91, TMOD2, TMPRSS2, TNFAIP8, TNFRSF10A, TNFRSF10C, TNFRSF11A, TNFRSF13C, TNFRSF18, TNFRSF19, TNFRSF25, TNFSF9, TNIK, TNK1, TNK2, TOX2, TOX3, TP73, TPD52L1, TPPP3, TRABD2A, TRAF5, TRIB3, TRIM17, TRIM36, TRIM7, TRIM9, TRMT9B, TRPM2, TSHZ3, TSPAN15, TSPAN18, TSPAN5, TTC39A, TTC6, TUB, TUBB6, TWIST1, TXNRD3, TYMP, UAP1L1, UBE2QL1, UCN, ULBP1, ULBP2, ULBP3, UNC5A, UNC5B, UPK3A, USH1C, VANGL1, VASH1, VAT1L, VAV3, VAX2, VDR, VEGFC, VSNL1, VWA2, WDR86, WHRN, WIPF3, WNK2, WNK4, WNT10A, WNT11, WNT2, WNT3, WNT4, WNT5A, WNT5B, WNT6, WNT7A, WNT7B, WNT9A, XYLB, ZBTB7C, ZCCHC12, ZFP3, ZFPM1, ZIC1, ZMYND10, ZMYND15, ZNF276, ZNF385B, ZNF467, ZNF469, ZNF703, ZNF704, ZSWIM5, ZYG11A

Column: 41467_2021_22720_MOESM6_ESM.xlsx-Sheet1-Unnamed_4
Caption: < 0.0001****; p > 0.05, ns. The exact p-values are shown in Supplementary Data **4**  Supplementary Data 4
Genes (22): ABCA1, CD70, CXCL1, CYLD, DUSP4, FJX1, HRH1, IL10RA, IL15, IL15RA, IL18R1, KCNJ2, LAMP3, MSC, NMUR1, PIK3R5, PTPRE, SCN1B, SLC16A6, SPHK1, TLR2, TNFSF9

Column: 41467_2021_22720_MOESM3_ESM.xlsx-Sheet1-Supplementary_Data_1_Hypermethylated_PRC2_-CGI_genes_across_different_cancer_types
Caption: associated with the 7,573 PRC2+-CGI promoters, and we first identified hypermethylated PRC2+-CGI promoters (Fig. **1**)  Supplementary Data 1
Genes (1708): A4GALT, ABCB1, ABCB4, ABCC8, ABCC9, ABCG2, ABO, ABR, ACADL, ACAN, ACE, ACOXL, ACP7, ACRBP, ACSL6, ACTA1, ACTN2, ACVRL1, ADAM11, ADAM12, ADAM23, ADAM33, ADAM8, ADAMTS16, ADAMTS17, ADAMTS18, ADAMTS2, ADAMTS20, ADAMTS5, ADAMTS8, ADAMTS9, ADAMTSL2, ADAMTSL3, ADARB2, ADCY1, ADCY4, ADCY5, ADCY8, ADCYAP1, ADCYAP1R1, ADGRA1, ADGRB1, ADGRB3, ADGRL3, ADORA1, ADORA2A, ADRA1A, ADRA1B, ADRA2B, ADRA2C, ADRB1, AFAP1L1, AFAP1L2, AGTR1, AHRR, AIFM2, AJAP1, AK5, AKAIN1, ALDH1A2, ALDH1A3, ALDH1L1, ALK, ALKAL1, ALKAL2, ALOX5, ALX1, ALX3, ALX4, AMER3, AMOTL1, AMPD3, AMPH, ANK1, ANKRD29, ANKRD34B, ANKRD53, ANKRD6, ANKRD60, ANKS1B, ANO2, ANO4, ANPEP, ANXA2R, APBA1, APBB1, APBB1IP, APC2, APCDD1, APCDD1L, ARHGAP10, ARHGAP20, ARHGAP22, ARHGDIG, ARHGEF25, ARHGEF4, ARHGEF6, ARHGEF7, ARK2C, ARL10, ARL9, ARPP21, ASCL1, ASCL2, ASIC2, ASPNAT, ASTN1, ASTN2, ASXL3, ATL1, ATP10A, ATP12A, ATP1B2, ATP2B2, ATP2B3, ATP2C2, ATP6V1C2, ATP8A2, ATRNL1, ATXN7L1, AUTS2, AVPR1A, AVPR1B, B3GALNT1, B3GAT2, B3GNT5, B4GALNT1, B4GALNT2, BAALC, BAIAP3, BARHL2, BARX1, BARX2, BBS5, BCAN, BCL2, BDNF, BEGAIN, BEND4, BHLHE22, BHLHE23, BICC1, BMERB1, BMP2, BMP3, BMP6, BMP7, BMP8B, BMPER, BMPR1B, BNC1, BNIP3, BOC, BRINP2, BTNL9, C10orf53, C10orf67, C14orf132, C14orf39, C1QL1, C1QL2, C1QL3, C1QTNF4, C1QTNF5, C1orf167, C2CD4B, C3orf18, C3orf70, C3orf80, C7orf57, C8orf34, C9orf50, CA10, CA4, CA7, CA8, CABLES1, CABP7, CACNA1C, CACNA1D, CACNA1E, CACNA1G, CACNA2D2, CACNA2D3, CACNB2, CACNB4, CACNG2, CACNG4, CADM1, CADPS, CALCA, CALCB, CALCR, CALN1, CALY, CAMK1D, CAMK2B, CAMK4, CARMIL2, CARTPT, CASR, CBFA2T3, CBLN1, CBLN2, CBLN4, CCBE1, CCDC170, CCDC177, CCDC178, CCDC184, CCDC3, CCDC85A, CCK, CCKBR, CCNA1, CCNI2, CCSER1, CD302, CD34, CD70, CD8A, CDCP1, CDH11, CDH13, CDH2, CDH20, CDH22, CDH23, CDH4, CDH6, CDH7, CDH8, CDHR1, CDK5R2, CDKN1C, CDO1, CELF4, CELF6, CELSR1, CERKL, CES4A, CFAP100, CFAP276, CFAP300, CFAP77, CGAS, CGB7, CGREF1, CHAD, CHAT, CHD5, CHL1, CHODL, CHP2, CHRDL2, CHRM2, CHRM3, CHRNA3, CHRNA4, CHRNA7, CHST1, CHST15, CHST3, CHST8, CIDEA, CITED1, CLDN10, CLDN11, CLDN5, CLEC14A, CLEC2L, CLIC5, CLIC6, CLIP4, CLMB, CLSTN2, CLVS2, CLXN, CMTM7, CNGA3, CNIH3, CNMD, CNNM1, CNPY1, CNR1, CNRIP1, CNTN4, CNTNAP2, COCH, COL11A2, COL14A1, COL19A1, COL23A1, COL24A1, COL25A1, COL2A1, COL4A3, COL4A4, COL5A1, COL6A5, COL9A1, COL9A2, COLEC12, COLGALT2, COMP, CORO2B, CORO6, CPEB1, CPNE4, CPNE8, CPXM1, CR1, CREB5, CRHR1, CRHR2, CRMP1, CRTAC1, CRYBG1, CRYGN, CSGALNACT1, CSMD1, CTNND2, CUX2, CWH43, CXCL1, CXCL6, CYGB, CYP11A1, CYP1B1, CYP24A1, CYP26A1, CYP26B1, CYP4X1, CYP7B1, CYS1, DAAM2, DAB1, DACT2, DBX1, DBX2, DCDC2C, DCHS1, DCHS2, DCLK1, DCLK2, DCLK3, DDIT4L, DDN, DDX25, DEGS2, DENND2A, DEPDC7, DEUP1, DGKE, DGKG, DGKI, DIO3, DIPK1C, DIRAS2, DKK1, DKK2, DLC1, DLEC1, DLEU7, DLGAP2, DLK1, DLK2, DLX1, DLX3, DLX4, DLX5, DLX6, DMRT1, DMRT2, DMRT3, DMRTA2, DNAH11, DNAH8, DOC2B, DOCK10, DOCK2, DOCK3, DOCK8, DOK1, DOK6, DPF3, DPP10, DPP4, DPP6, DPYSL3, DPYSL4, DPYSL5, DRC5, DRD1, DRD2, DRD4, DRD5, DRGX, DSC3, DSCAM, DSCAML1, DST, DTX1, DUOX1, DUOXA1, DUOXA2, DUSP15, DUSP2, DUSP26, DUSP4, DYNC1I1, DYNLT5, DYSF, EBF3, EBF4, ECE2, ECEL1, EDARADD, EDN3, EDNRA, EFCC1, EFEMP2, EFHD1, EFS, EGFLAM, EGR3, EGR4, EIF4E1B, EIF4E3, EIF5A2, ELAVL2, ELAVL3, ELAVL4, ELMOD1, ELOVL2, ELOVL3, EMILIN2, EMILIN3, EML6, EMX2, EN1, EN2, ENOX1, ENTREP2, EOMES, EPB41L3, EPB41L4A, EPDR1, EPHA10, EPHA5, EPHA6, EPHA8, EPHB1, EPHB6, EPHX4, EPO, EPSTI1, ERBB4, ERG, ERICH5, ESPN, ESR1, ESR2, ESRRB, ESRRG, ESX1, ESYT3, ETNK2, ETNPPL, EVA1A, EVC, EVC2, EVL, EVX1, EVX2, EXO5, EYA1, EYA2, EYA4, F2R, FADS6, FAM135B, FAM13A, FAM149A, FAM162B, FAM163A, FAM174B, FAM181B, FAM184A, FAM184B, FAM20A, FAM237A, FAM43A, FAM43B, FAM53A, FAM78A, FAM78B, FAR2, FAT4, FBLN7, FBN1, FBN2, FBP1, FBRSL1, FBXL16, FBXO39, FERD3L, FERMT1, FEV, FEZ1, FEZF1, FEZF2, FFAR4, FGD5, FGF12, FGF14, FGF3, FGF4, FGF5, FGF8, FGR, FHOD3, FIGLA, FLI1, FLRT2, FLT3, FLT4, FMN2, FMNL1, FNDC1, FOXA2, FOXB1, FOXB2, FOXC2, FOXD1, FOXD3, FOXE1, FOXF1, FOXF2, FOXI2, FOXI3, FOXL1, FOXL2, FOXL2NB, FOXN4, FOXP2, FOXQ1, FREM3, FRMD3, FRMD4A, FRMD4B, FRMD5, FRMPD4, FRRS1L, FRZB, FXYD6, FXYD6-FXYD2, FZD10, GABBR2, GABRA2, GABRA4, GABRA5, GABRB2, GABRE, GABRG3, GAD2, GADL1, GAL, GALNT13, GALNT14, GALNT16, GALNT17, GALNT18, GALNT9, GALNTL6, GALR1, GALR2, GAS2, GAS7, GASK1A, GATA2, GATA3, GATA4, GATA5, GATA6, GATM, GBGT1, GBX1, GBX2, GCK, GCM2, GCNT4, GCOM1, GDA, GDF10, GDF6, GDF7, GDNF, GFAP, GFI1, GFPT2, GFRA1, GFRA2, GFRA3, GGTA1, GHR, GHSR, GIPC2, GIPC3, GJA3, GJB3, GJB6, GJD2, GLB1L3, GLIPR2, GLIS1, GLIS3, GLP1R, GLRB, GLT1D1, GLYATL1, GNA14, GNAL, GOLGA8A, GPC5, GPC6, GPR101, GPR12, GPR135, GPR139, GPR150, GPR156, GPR158, GPR26, GPR27, GPR37, GPR6, GPR83, GPRIN3, GPX7, GRAMD1B, GRAMD2A, GREB1L, GREM1, GRIA2, GRIA3, GRIA4, GRID1, GRID2IP, GRIK1, GRIK2, GRIK3, GRIK4, GRIN2A, GRIN2B, GRIN2C, GRIN3A, GRIN3B, GRM6, GRM7, GRM8, GRP, GSC, GSC2, GSDME, GSG1L, GSTM3, GSX2, GUCY1A1, GUCY1A2, GUCY1B1, GUCY2D, HAAO, HAND1, HAND2, HAP1, HAS1, HBM, HBQ1, HCK, HCN4, HCRTR2, HDAC9, HECW2, HELT, HES5, HEY2, HEYL, HHEX, HHIP, HHIPL1, HIVEP3, HLA-G, HLCS, HLF, HLX, HMX2, HMX3, HNF1B, HOMER2, HOPX, HOXA1, HOXA11, HOXA13, HOXA6, HOXA7, HOXA9, HOXB13, HOXB5, HOXB8, HOXB9, HOXC10, HOXC12, HOXC4, HOXC5, HOXC8, HOXC9, HOXD1, HOXD10, HOXD11, HOXD13, HOXD4, HOXD8, HOXD9, HPCAL4, HRH1, HRH2, HRH3, HS3ST1, HS3ST2, HS3ST3A1, HS3ST3B1, HS3ST6, HS6ST3, HSF4, HTR1A, HTR1B, HTR1E, HTR2C, HTR4, HTR5A, HTR6, HTR7, ICAM4, ICAM5, IFITM10, IGDCC4, IGF2, IGFBP1, IGFL4, IGSF21, IGSF9B, IHH, IKZF1, IKZF3, IL10RA, IL17D, IL18R1, INA, INHBB, INPP4B, INSC, INSM1, INSM2, INSYN1, INSYN2A, INTU, IQSEC2, IRAK2, IRAK3, IRF4, IRF8, IRX1, IRX4, IRX5, IRX6, ISL1, ISL2, ISLR2, ISM1, ISM2, ITGA11, ITGA4, ITGA8, ITGA9, ITGB2, ITGB3, ITIH5, ITPKB, JAKMIP3, JCAD, JDP2, JHY, JPH4, KANK4, KAZALD1, KAZN, KBTBD11, KBTBD12, KCNA1, KCNA2, KCNA3, KCNA4, KCNA5, KCNA6, KCNA7, KCNAB1, KCNB2, KCNC1, KCNC2, KCNC4, KCND2, KCND3, KCNG1, KCNH1, KCNH4, KCNH5, KCNIP1, KCNIP4, KCNJ12, KCNJ2, KCNJ3, KCNJ4, KCNJ5, KCNJ6, KCNK10, KCNK12, KCNK13, KCNK2, KCNK3, KCNK4, KCNK9, KCNMA1, KCNN2, KCNQ3, KCNQ5, KCNS2, KCNT1, KCNV1, KCTD12, KCTD8, KIAA1217, KIAA1614, KIF19, KIF26A, KIRREL2, KIRREL3, KIT, KL, KLF14, KLF4, KLHL14, KLRG2, KY, L3MBTL1, L3MBTL4, LAMA1, LAMP3, LAMP5, LAYN, LDLRAD4, LEPR, LGI2, LHCGR, LHFPL3, LHX1, LHX2, LHX3, LHX5, LHX6, LHX8, LHX9, LIMD2, LIMS2, LIN7A, LIPG, LKAAEAR1, LMO1, LMO2, LMX1A, LMX1B, LONRF2, LPAR1, LPAR3, LPL, LRAT, LRATD1, LRFN2, LRMDA, LRP1B, LRP2, LRRC10B, LRRC38, LRRC3B, LRRC4, LRRC7, LRRC8C, LRRD1, LRRK2, LRRN2, LRRTM1, LTBP2, LTK, LUZP2, LVRN, LY6H, LY75, LY75-CD302, LYL1, LYPD1, MACROD2, MAFA, MAGI2, MAL, MALL, MAN1C1, MAP6, MAP7D2, MAPK4, MAPT, MARCHF1, MARCHF11, MARCHF4, MAST4, MATK, MBP, MCC, MCF2, MCHR2, MCOLN2, MDFIC, MDGA1, MDGA2, ME1, ME3, MECOM, MEIOC, MEIS1, MEIS2, MEIS3, METTL24, MFSD2B, MGAT3, MGAT4D, MGAT5B, MINAR1, MIXL1, MKX, MLF1, MLNR, MLPH, MMD2, MMP2, MMP23B, MN1, MNX1, MOXD1, MPPED1, MPPED2, MSC, MSX1, MSX2, MT3, MTNR1A, MTUS2, MX1, MXRA5, MYH11, MYL3, MYO10, MYO15B, MYO3A, MYOD1, MYRIP, MYZAP, NACAD, NALCN, NALF1, NAT16, NAV1, NAV2, NCALD, NCAM1, NCAN, NCCRP1, NDNF, NDRG4, NECAB1, NECAB2, NEFH, NEFL, NEFM, NELL1, NETO1, NEURL1, NEUROD1, NEUROD2, NEUROG1, NEUROG2, NEUROG3, NFATC1, NFATC2, NGEF, NGF, NGFR, NIBAN1, NID2, NIM1K, NIPAL4, NKAIN2, NKAIN3, NKAIN4, NKD1, NKPD1, NKX1-1, NKX1-2, NKX2-1, NKX2-2, NKX2-3, NKX2-4, NKX2-5, NKX2-6, NKX2-8, NKX3-2, NKX6-1, NKX6-2, NMUR1, NOG, NOL4, NOS1, NOS2, NOTO, NOTUM, NPAS3, NPAS4, NPB, NPHS2, NPPC, NPR3, NPTX1, NPY, NPY1R, NPY2R, NPY5R, NR0B1, NR2E1, NR2F1, NR5A2, NRARP, NRCAM, NRG1, NRG2, NRG3, NRIP3, NRK, NRN1, NRP2, NRXN1, NRXN2, NRXN3, NSG1, NT5C1A, NTF3, NTMT1, NTNG1, NTNG2, NTRK2, NTRK3, NTSR1, NUP210, NWD2, NXNL2, NXPH1, NXPH2, OBSL1, ODAD2, OGDHL, OLFM1, OLFML2A, OLIG1, OLIG2, OLIG3, OPCML, OPRD1, OPRK1, OSBP2, OSBPL5, OSR2, OTOP2, OTOP3, OTP, OTULINL, OVOL1, OXGR1, P2RX2, P2RX5, P2RY6, P3H2, P4HA3, PADI2, PAH, PALLD, PAPLN, PAQR9, PAX1, PAX2, PAX3, PAX5, PAX6, PAX7, PAX9, PCBP3, PCDH10, PCDH7, PCDH8, PCDHAC1, PCDHAC2, PCDHGC3, PCOLCE2, PCP4L1, PCSK1, PCSK2, PCSK9, PDE10A, PDE1C, PDE2A, PDE3A, PDE3B, PDE4A, PDE4B, PDE4D, PDE8B, PDGFRA, PDX1, PDZD2, PDZD7, PDZRN3, PDZRN4, PENK, PEX5L, PGCKA1, PGR, PHACTR3, PHF24, PHOSPHO1, PHOX2A, PHYHIPL, PIANP, PID1, PIEZO2, PIK3AP1, PIK3CD, PIK3R5, PIP5K1B, PITPNM3, PITX1, PITX2, PITX3, PKNOX2, PLA2G7, PLAAT1, PLAAT5, PLAU, PLCB1, PLD5, PLEKHG5, PLK5, PLPPR1, PLPPR4, PLPPR5, PLXDC1, PLXNA4, PLXNC1, PMP22, PNMT, PNPLA5, PODN, POM121L2, POMC, POPDC1, POPDC3, POU2AF3, POU3F1, POU3F2, POU3F3, POU4F2, POU4F3, PPARG, PPFIA2, PPIE, PPM1E, PPM1M, PPP1R14C, PPP1R1B, PPP1R36, PPP1R3C, PPP1R3G, PPP2R2B, PPP2R2C, PRAC2, PRDM1, PRDM12, PRDM16, PRDM2, PRDM6, PRDM8, PREX1, PRICKLE1, PRICKLE2, PRIMA1, PRKCB, PRKCH, PRKD1, PRKG1, PRKG2, PRLHR, PRMT8, PROK2, PROKR1, PROM1, PROX1, PRPH, PRR15, PRR16, PRR18, PRR35, PRR5L, PRRX1, PRSS12, PRTG, PSD, PSMG4, PSTPIP2, PTCHD4, PTF1A, PTGDR, PTGER2, PTGER3, PTGFR, PTH1R, PTH2R, PTHLH, PTPN5, PTPRD, PTPRM, PTPRT, PVALB, PYDC1, PYGO1, PYY, QPCT, QRFPR, RAB31, RALYL, RAMP2, RAPGEF4, RASGEF1A, RASGEF1B, RASGEF1C, RASGRF2, RASGRP2, RASL10A, RASL12, RASSF10, RAX, RBFOX1, RBFOX3, RBM20, RBM24, RBP1, RBP4, RBP7, RCSD1, RELN, RERG, RFX4, RFX6, RFX8, RGMA, RGS10, RGS20, RGS6, RGS7, RGS7BP, RHBDL3, RHCG, RIBC2, RIIAD1, RIMBP2, RIMKLA, RIMS1, RIMS4, RIN3, RIPOR1, RIPOR2, RIPPLY2, RNF150, RNF157, RNF180, RNF182, RNF39, ROBO3, ROR2, RORB, RPH3A, RPRM, RPRML, RPS6KA2, RRAD, RRAGD, RSPO1, RSPO2, RSPO3, RSPO4, RTN1, RTN4RL1, RUBCNL, RUNDC3B, RUNX3, RXFP3, RYR2, RYR3, S1PR5, SACK1B, SAMD11, SARM1, SATB2, SBSPON, SCGB3A1, SCN3B, SCN4B, SCNN1B, SCNN1G, SCRN1, SCRT1, SCRT2, SCTR, SCUBE1, SCUBE2, SCUBE3, SDK2, SDR16C5, SEMA3D, SEMA5A, SEMA5B, SEMA6D, SEMA7A, SEPTIN5, SERP2, SERTM1, SETBP1, SEZ6, SEZ6L, SFMBT2, SFRP4, SFRP5, SFTA2, SGIP1, SH3GL2, SH3RF3, SHC3, SHD, SHE, SHH, SHISA2, SHISA3, SHISA6, SHISA7, SHISA8, SHISAL2A, SHISAL2B, SHOX2, SIDT1, SIM1, SIX2, SIX6, SKAP1, SKOR1, SKOR2, SLC10A4, SLC12A5, SLC13A5, SLC15A1, SLC16A11, SLC16A12, SLC17A7, SLC18A2, SLC18A3, SLC1A2, SLC1A4, SLC22A17, SLC22A3, SLC22A31, SLC24A4, SLC25A48, SLC26A4, SLC26A5, SLC27A6, SLC30A10, SLC30A3, SLC32A1, SLC34A2, SLC35D3, SLC35F1, SLC35F3, SLC35F4, SLC35G2, SLC37A2, SLC38A3, SLC43A1, SLC43A3, SLC46A2, SLC46A3, SLC47A1, SLC4A4, SLC5A7, SLC60A1, SLC6A1, SLC6A11, SLC6A17, SLC6A2, SLC6A20, SLC6A3, SLC6A4, SLC6A7, SLC7A14, SLC7A2, SLC7A4, SLC8A1, SLC8A3, SLC9A3, SLCO3A1, SLFN11, SLFN12L, SLFN13, SLIT1, SLIT2, SLIT3, SLITRK2, SLITRK5, SMARCD3, SMIM32, SMIM43, SMOC1, SMOC2, SMPD3, SMTNL2, SNAP91, SNCA, SNCAIP, SNCB, SNTG1, SNTG2, SNX31, SOCS2, SORCS1, SORCS2, SORCS3, SOX1, SOX14, SOX17, SOX21, SOX3, SOX5, SOX6, SOX7, SOX8, SP5, SP9, SPAG6, SPATA18, SPDYA, SPEF2, SPEG, SPHKAP, SPINK2, SPIRE1, SPMAP2L, SPMIP6, SPOCK1, SPOCK2, SPON1, SPTBN4, SPX, SRCIN1, SRRM4, SRSF12, SSH2, SSTR1, SSTR2, ST3GAL6, ST6GAL2, ST6GALNAC5, ST8SIA1, ST8SIA2, ST8SIA3, ST8SIA4, ST8SIA5, ST8SIA6, STAC, STAC2, STK3, STK32B, STK32C, STMN2, STMND1, STOX2, STUM, STXBP6, SUSD1, SUSD4, SUSD5, SV2B, SV2C, SVEP1, SYBU, SYK, SYNDIG1, SYNE1, SYNGR3, SYNM, SYNPR, SYPL2, SYT10, SYT16, SYT2, SYT6, SYT9, TAC1, TACR1, TAFA2, TAFA4, TAL1, TAMALIN, TBC1D30, TBR1, TBX1, TBX15, TBX18, TBX2, TBX20, TBX21, TBX4, TBXT, TCERG1L, TCF15, TCF24, TDRD10, TEAD4, TENM4, TET2, TFAP2A, TFAP2C, TFAP2D, TFCP2L1, TFPI2, TGFB2, TGFBR3L, THBD, THBS4, THPO, THSD1, THSD7B, TIPE3, TJP1, TLL1, TLR2, TLX1, TLX2, TLX3, TM6SF1, TMC5, TMEFF2, TMEM108, TMEM121, TMEM130, TMEM132C, TMEM132D, TMEM132E, TMEM150C, TMEM163, TMEM171, TMEM176A, TMEM178A, TMEM178B, TMEM179, TMEM200B, TMEM215, TMEM229A, TMEM235, TMEM26, TMEM59L, TMEM91, TMIE, TMTC1, TNFAIP8, TNFRSF10C, TNFRSF13C, TNFRSF19, TNFRSF8, TNFSF9, TOX2, TP73, TPBGL, TPPP3, TRABD2B, TRANK1, TRH, TRHDE, TRIL, TRIM17, TRIM36, TRIM67, TRIM7, TRIM9, TRMT9B, TRPA1, TRPC3, TRPC6, TRPM2, TSHR, TSHZ3, TSLP, TSPAN11, TSPAN18, TSPAN9, TTBK1, TTC6, TTLL9, TUB, TUBA4B, TUBB6, TWIST1, TXNRD3, UAP1L1, UBE2QL1, UBXN10, UCP1, ULBP1, ULBP3, ULK2, UNC5A, UNC5C, UNC80, UNCX, USH1C, USP2, UTF1, VASH1, VAT1L, VAV3, VAX1, VAX2, VGF, VGLL2, VGLL3, VIPR2, VSNL1, VSTM2A, VSTM2B, VSTM4, VSX1, VWA3B, VWC2, WDR86, WHRN, WIF1, WIPF1, WIPF3, WNK2, WNK4, WNT1, WNT10A, WNT2, WNT2B, WNT3, WNT3A, WNT5A, WNT5B, WNT6, WNT7A, WNT7B, WNT9A, WNT9B, WSCD1, WT1, ZAR1, ZBTB16, ZBTB7C, ZDBF2, ZEB1, ZEB2, ZFP3, ZFP37, ZFPM2, ZIC1, ZNF232, ZNF287, ZNF365, ZNF382, ZNF385B, ZNF385D, ZNF423, ZNF469, ZNF518B, ZNF804A, ZNF804B, ZYG11A
